Paper: PMC11118182
Gene lists read by software from the paper's tables and supplementary files (Rummagene). Names were converted to human gene symbols, whatever the organism studied; row order is not kept.

Column: biomedicines-12-01092.nxml-Table_1-Subunit_Protein
Genes (12): RPA1 POLR1F POLR1C POLR2F POLR2L RPA2 POLR2K POLR1G POLR1E POLR2E POLR2H POLR1D

Column: biomedicines-12-01092.nxml-Table_1-Gene_Symbol
Genes (13): POLR2K POLR2F POLR1B POLR1G POLR1A POLR1D POLR2E POLR2L POLR1C POLR1E POLR1H POLR2H POLR1F
